Source: Rummagene, which extracts columns of genes from supplementary tables. Genes are given as human symbols even where the study used another organism, and not in the table's order.

Genes (561): AAMP, AARD, ABHD17A, ABHD18, ABHD2, ACAN, ACBD5, ACTR3, ACTRT2, ADAMTS14, ADAMTS16, ADAMTS7, ADORA2A, AEBP2, AFAP1L1, AGL, AGT, AKAP12, AKIRIN2, ALG13, ALKBH4, ALLC, AMER1, AMN, ANGEL2, ANGPTL1, ANTXR2, ANXA2R, AOC3, APBB1, APOC4, APOF, APOL2, APPBP2, AQP9, ARAP2, ARF3, ARID3A, ARL11, ARMC1, ASB4, ASCC3, ASXL2, ATG14, ATG16L2, BACC1, BCAP31, BCL6, BCL7C, BCR, BEND4, BGLAP, BHLHA9, BHLHE40, BMAL2, BMP8A, BMPER, BNC2, BUB3, C1orf141, C1orf146, C9orf57, CACNA1G, CACTIN, CADM1, CALN1, CAMP, CAPN5, CARS1, CASQ1, CCDC120, CCDC138, CCDC172, CCDC54, CCDC81, CCNJ, CCT4, CD248, CD300LB, CDC23, CDO1, CEBPE, CEP85L, CERS4, CFAP100, CFAP53, CFAP91, CFI, CHAF1B, CHN2, CHST1, CIMAP1A, CISD2, CLASP2, CLDN4, CLSTN3, CNGA2, CNTFR, COL22A1, COL5A2, COX10, COXFA4L3, CREB3L1, CRIP3, CSMD2, CTDSPL, CTF1, CTLA4, CTSW, CWH43, CXCL2, CYP26A1, CYP2J2, DAB2IP, DCHS1, DCST1, DDTL, DDX1, DDX23, DDX43, DERL3, DGAT1, DIAPH3, DMBX1, DMKN, DNMT3B, DOP1B, DPH6, DPY19L2, DRC11, DRD3, DRD4, EAF2, EBF3, ECPAS, EFNA1, EIF4E1B, ELOC, EML3, ENPP1, ENTPD7, EPB41L5, EPHB2, EPO, EPS8L3, ERBB2, ESYT2, EXD1, EXOC3L4, F2RL3, FAM204A, FAM209B, FANCB, FBP1, FBXL3, FBXO4, FCRL1, FFAR2, FFAR4, FGF21, FHIP2B, FKBP4, FN3K, FOXE3, FOXL1, FREY1, FRMD1, FRMD6, FUT1, FUZ, FZD4, GAD2, GATAD2A, GATM, GCN1, GJA1, GLIS1, GLYAT, GM2A, GMCL1, GNAI2, GNAI3, GOPC, GPN3, GPR132, GPR137, GPR146, GPR15, GPR3, GPR37, GPSM3, GPT2, GREB1, GRK2, GSR, GSX2, GTF3A, GUCA2A, H2BW2, HAMP, HAND1, HAVCR2, HBA1, HBB, HCFC2, HDAC5, HEXB, HIGD1B, HLA-A, HLX, HOPX, HOXA4, HOXB1, HOXB4, HOXB5, HOXB8, HOXB9, HOXC5, HOXD11, HOXD12, HS1BP3, HSPA4L, HSPB6, HTR1B, HTR3B, HTRA1, IFITM5, IFT74, IL13, IL17RC, IL20RA, INO80C, INPP5A, INTU, IPMK, IRAK2, IRAK4, IRF9, IRX6, ISL1, ITGA10, ITGA5, ITIH5, ITPK1, KATNAL1, KCNH2, KCTD1, KCTD11, KHNYN, KIAA2013, KICS2, KIF2B, KLC2, KLHL14, KLHL25, KLHL5, KLHL9, KRAS, KRT1, KY, L1CAM, LAMA2, LAMC3, LARP4B, LGI1, LGR6, LHFPL5, LIN28A, LINGO1, LIPN, LOXL4, LPAR1, LRBA, LRIG1, LRP1, LRRC8D, LTB, LY96, LYZL6, LZTR1, MAGEA8, MAGEB16, MAP2K2, MAP3K4, MAPDA, MATCAP2, MBNL3, MCAM, MED9, MEF2A, MEIG1, METTL14, METTL21C, MGMT, MIER3, MIF, MKS1, MLANA, MMP13, MMP14, MN1, MOGAT2, MORF4L1, MOXD1, MROH6, MRPL38, MRPS14, MSANTD1, MSGN1, MTERF2, MTIF3, MUC20, MUCL3, MVB12B, MYBPC1, MYBPHL, MYF6, MYH10, MYH7B, MYH9, MYO7A, MYT1L, N4BP2, NAALADL2, NADSYN1, NAGS, NANP, NBAS, NCF1, NEIL3, NEO1, NFRKB, NKAPD1, NKX2-3, NKX2-5, NOD1, NOL11, NPAS3, NPC1L1, NPR3, NPVF, NR4A3, NRAS, NRF1, NUDCD3, NUDT2, NXPH4, OR7D4, OR8B8, OR8D4, OR8K3, ORC2, OSTM1, OTUD4, OXSR1, PABPC1L, PADI1, PAM, PARP10, PBX2, PCDH12, PCDHGA7, PDCD4, PDE4A, PDLIM5, PEMT, PGAP2, PGGHG, PGGT1B, PGLYRP4, PHKG2, PIGP, PIGU, PIH1D1, PIK3CD, PITPNM2, PITX2, PLA2G3, PLPP7, PLS1, PLXDC1, PMEPA1, PMP2, PNMT, POFUT2, POLR3H, POPDC1, POU5F1B, PPP1R1A, PPP1R1B, PPP1R2, PPP1R26, PPP1R3F, PREP, PRKAR1A, PRPF19, PRR5-ARHGAP8, PSPN, PTGDR2, PTN, PTRH1, PUSL1, PVALB, PYGM, RAB23, RAB35, RAB5IF, RAMP1, RAP1GAP2, RAP2A, RASAL2, RBBP6, RBL1, RBM10, RBM4, RBM4B, RBMS1, RBP5, RC3H1, RCSD1, REEP2, REG3G, RELT, RETSAT, RGL3, RGS16, RHEB, RIC1, RIOK2, RNF144B, RNF182, RNF185, RNF216, RNF26, RPL24, RPL26L1, RPS27L, RPS6KA1, RPUSD2, RREB1, RSPH6A, S100A16, S1PR2, SBSN, SCLY, SELENON, SEMA6A, SENP3, SERPINA3, SERPINB5, SFRP1, SFRP5, SGCG, SH3BP5, SH3PXD2B, SHISA2, SHISAL1, SIRT3, SLC16A1, SLC16A12, SLC20A1, SLC24A5, SLC25A17, SLC25A51, SLC35A5, SLC35D1, SLC38A1, SLC38A2, SLC39A11, SLC52A1, SLC5A6, SLC66A2, SLC67A1, SLC6A7, SLC9A9, SMOC2, SMPD3, SNN, SNX16, SPATA25, SPINK14, SPRY4, SPTAN1, SQSTM1, SRCIN1, SRSF11, STAP1, STING1, SUCLA2, SYN1, SYNGR1, TADA2A, TAOK1, TBC1D32, TBR1, TBX20, TCAP, TCEAL4, TDRD10, TDRD7, TEAD1, TFEC, TG, TGFBI, THRB, THSD7A, TICRR, TIGAR, TMED8, TMEM187, TMEM200B, TMUB2, TNFRSF10B, TRAPPC14, TRAPPC3, TRAPPC5, TRIO, TRMT10C, TRPV2, TSC22D1, TTC7B, TULP3, TWSG1, TYR, UBE2S, UBE2W, UBE3C, UBFD1, UBXN10, UFD1, UGP2, ULBP3, UNC45B, UPF3B, URM1, USP1, USP32, VDAC1, VPS37C, VWA2, WARS1, WBP2NL, WDR38, WDR45B, WDR5, WDR59, WWOX, XKRX, XRCC5, XYLT1, YKT6, ZBTB39, ZC3H11D, ZEB1, ZFAND3, ZFC3H1, ZMIZ2, ZNF181, ZNF2, ZNF423, ZNRF2
Column: 12863_2021_1016_MOESM1_ESM.xlsx-Table_S1-Unnamed_1
Caption: were calculated using the 2-ΔΔCt method. Primer sequences are shown in Additional file: Table **S4**  Additional file 1. The datasets used and/or analysed during the current study are available in the article. Table S1. List of genes displaying differences in promoter methylation between BMMSCs and UCMSCs. Table S2. List of DEGs in BMMSCs and UCMSCs. Table S3. Validation of DMPs by Sequenom MassARRAY. Table S4. Primer sequences for the RT-qPCR and Sequenom MassARRAY analyses. All animal procedures were approved by the Animal Care and Use Committee of Foshan University and all experiments were performed in accordance with the approved guidelines and regulations

Genes (1885): A2M, ABCA5, ABCB1, ABCC4, ABCG2, ABCG5, ABTB3, ACBD5, ACE, ACE2, ACKR1, ACKR3, ACOT6, ACOX2, ACOXL, ACP5, ACSF2, ACSL4, ACSS1, ACSS3, ACTN4, ACVR1C, ACVRL1, ADAM10, ADAM19, ADAM23, ADAM32, ADAMDEC1, ADAMTS1, ADAMTS15, ADAMTS16, ADAMTS3, ADAMTS4, ADAMTS5, ADAMTS8, ADAMTSL1, ADAMTSL3, ADAR, ADCY10, ADCY2, ADCY3, ADCY4, ADGRD1, ADGRG2, ADGRG6, ADGRL2, ADGRL4, ADO, ADORA1, ADPRH, ADRA1B, ADRB2, AFAP1L2, AFDN, AFF4, AGA, AGAP1, AGBL3, AGFG2, AGL, AGO1, AGPAT5, AGR2, AGT, AGTR1, AHCTF1, AHCYL1, AHNAK, AHR, AIF1, AIF1L, AK1, AKAP11, AKAP5, AKR1C8, ALCAM, ALDH1A3, ALDH3A1, ALDH5A1, ALG10B, ALOX12, ALPK2, ALPK3, ALS2, AMD1, AMOTL1, ANGPT1, ANGPT4, ANGPTL1, ANGPTL3, ANGPTL4, ANK3, ANKFN1, ANKH, ANKRD1, ANKRD13A, ANKRD52, ANKRD53, ANLN, ANO1, ANO6, ANOS1, ANP32E, ANPEP, ANXA8, AOAH, AOC2, AOC3, AP1M2, AP1S2, APBA1, APC, APH1B, APOBEC1, AQP3, AR, ARAP2, AREG, ARFGEF1, ARHGAP1, ARHGAP11B, ARHGAP18, ARHGAP20, ARHGAP24, ARHGAP25, ARHGAP30, ARHGAP35, ARHGAP44, ARHGDIB, ARHGEF17, ARHGEF19, ARHGEF35, ARHGEF37, ARHGEF5, ARID1A, ARID5A, ARK2N, ARL15, ARL3, ARL4A, ARMCX2, ARMCX6, ARMH1, ARNT2, ARSB, ARVCF, ASAH1, ASB2, ASCC3, ASF1B, ASPM, ASTL, ASXL2, ATAD2, ATAD5, ATAT1, ATP10A, ATP10D, ATP1B4, ATP2A3, ATP2B1, ATP2B4, ATP6V1G2, ATP7A, ATP8B3, ATXN1, ATXN1L, AURKA, AVPI1, AXIN2, B2M, B3GALT1, B3GALT4, B3GNT3, BABAM2, BAG4, BAIAP2, BAMBI, BANF2, BARD1, BARX1, BAZ2A, BAZ2B, BBS9, BCAR3, BCAS1, BCKDHB, BCL2A1, BCL2L2, BCL7A, BCL9, BCL9L, BCLAF1, BCOR, BDNF, BICD1, BLM, BMAL2, BMP10, BMP8A, BMPR2, BRCA2, BTBD3, BTBD7, BTC, BTD, BUB1B, C10orf71, C11orf52, C15orf61, C17orf67, C1QA, C1QTNF3, C1QTNF7, C1R, C1orf54, C22orf23, C2CD2, C2CD3, C2orf68, C2orf69, C3orf70, C6orf136, C8orf34, CA12, CA2, CA3, CAB39L, CABCOCO1, CABP1, CABP2, CACNA1A, CACNA1D, CACNA1G, CACNG7, CADM2, CADM3, CALCB, CALCRL, CALHM5, CAMK1D, CAMK4, CAMSAP3, CAP2, CASQ2, CATSPERE, CATSPERZ, CAV2, CAVIN2, CBFA2T3, CBLC, CBLN4, CCDC122, CCDC136, CCDC141, CCDC160, CCDC167, CCDC170, CCDC190, CCDC50, CCDC89, CCDC9B, CCL11, CCL19, CCL3L1, CCL8, CCM2, CCN2, CCN5, CCNA2, CCNB2, CCNB3, CCND2, CCNJ, CCNYL1, CCT6A, CD14, CD164, CD200R1, CD300C, CD36, CD59, CD5L, CD83, CDA, CDC42SE1, CDC6, CDC73, CDCA2, CDCA3, CDCA5, CDCA7, CDCP1, CDH12, CDH13, CDH2, CDH24, CDH6, CDHR4, CDK1, CDK12, CDK20, CEBPA, CEBPD, CECR2, CELF2, CEMIP, CEMIP2, CENPA, CENPF, CENPO, CENPP, CEP55, CEP85L, CEP97, CERCAM, CERS4, CERS6, CFAP100, CFAP251, CFD, CFI, CHGB, CHI3L1, CHML, CHMP2B, CHMP4C, CHN2, CHPT1, CHRDL1, CHRNA2, CHST1, CHST11, CHSY3, CIMIP2B, CIMIP5, CIPC, CISH, CIT, CKAP2, CKAP2L, CKMT1A, CLDN12, CLDN4, CLDN7, CLEC14A, CLEC3B, CLIC2, CLIC5, CLINT1, CLMB, CLSPN, CLSTN3, CLTC, CLU, CLVS2, CMC4, CMKLR1, CMSS1, CMTM7, CMYA5, CNKSR3, CNN1, CNNM1, CNNM2, CNTFR, CNTN3, COBLL1, COL11A1, COL12A1, COL17A1, COL28A1, COL4A1, COL4A2, COL4A3, COL5A3, COL6A3, COL7A1, COL8A2, COPS9, CORIN, CORO2B, CORO7, COX10, COX6B2, CPA1, CPAMD8, CPAP, CPD, CPE, CPEB4, CPED1, CPT1A, CPT2, CPVL, CPXM1, CPXM2, CRABP2, CRACD, CREB3L4, CRISPLD1, CRISPLD2, CRKL, CRLF1, CSE1L, CSGALNACT1, CSMD2, CSPG4, CSRP2, CST3, CST6, CSTF2T, CTF1, CTNND2, CTSF, CTSH, CTSZ, CTTNBP2NL, CUL4B, CWH43, CXADR, CXCL14, CXCL5, CXCL8, CXCR2, CYB561, CYP1A1, CYP1B1, CYP21A2, CYP24A1, CYP26A1, CYP2D6, DAB2IP, DACH1, DACH2, DAPK1, DAPK2, DAW1, DCBLD2, DCHS1, DCK, DCN, DCUN1D3, DDI2, DDIAS, DDX10, DDX6, DDX60, DENND2A, DENND2B, DENND3, DGKH, DGKI, DIPK2A, DIRAS3, DKK2, DLAT, DLGAP1, DLGAP5, DLX1, DLX2, DMAC2L, DMC1, DMD, DMTN, DMXL1, DNAH6, DNAJB13, DNAJC5B, DNASE2, DOCK11, DOCK2, DOK5, DPYSL4, DRAM1, DROSHA, DSC1, DSCAML1, DSP, DTX4, DUSP5, DUSP7, DYNC1H1, DYNLL2, DYRK1A, DYSF, E2F7, E2F8, EAF1, EBF1, ECE1, ECRG4, EDEM3, EFCAB5, EFCAB6, EFEMP1, EFEMP2, EFHD2, EFNA5, EFNB2, EFR3A, EFS, EGFL6, EGR2, EIF2AK2, EIF4E3, EIF4EBP2, ELAPOR1, ELMO1, ELMOD2, ELOVL2, EME1, EMILIN2, EN1, ENC1, ENG, ENO3, ENPEP, ENTPD7, ENTREP1, EP300, EPB41L1, EPB41L2, EPB41L3, EPB41L5, EPCAM, EPG5, EPHA1, EPHA4, EPHA6, EPHB3, EPOR, EPS8, EPS8L2, ERCC4, ERCC5, ERGIC3, ESAM, ESM1, ESPL1, ESRRB, ETV7, EVA1A, EVPL, EXO5, EXOC3L4, EXOG, EXPH5, EYA1, EYA2, F10, F2R, F2RL1, F2RL2, F5, FAAH, FABP3, FADS1, FADS6, FAH, FAIM2, FAM110A, FAM110B, FAM111A, FAM117B, FAM167B, FAM168A, FAM169A, FAM171B, FAM174B, FAM185A, FAM199X, FAM20A, FAM222B, FAM25G, FAM3D, FAM81A, FANCM, FAP, FAR2, FAT1, FAT3, FAT4, FBLIM1, FBLN1, FBLN7, FBN2, FBXL22, FBXL7, FBXO30, FBXO48, FBXO5, FCRL1, FEM1C, FERMT1, FGD5, FGD6, FGF10, FGF14, FGF19, FGF2, FGF21, FGF5, FGFBP1, FGFR1, FGFR1OP2, FGFR4, FGGY, FGR, FHDC1, FHL2, FICD, FIGN, FILIP1L, FKBP11, FKBP1A, FLNC, FLRT2, FLT1, FMNL1, FMNL2, FN3K, FNIP2, FOLR2, FOXA1, FOXE1, FOXF2, FOXL1, FOXM1, FOXN2, FOXO1, FOXP1, FOXP4, FRAS1, FREM2, FRMPD3, FRS2, FRY, FRZB, FSCN1, FTCD, FUBP3, FUT1, FUT8, FUT9, FXYD4, FYCO1, FZD6, FZD7, GABRG2, GABRP, GALNT10, GALNT12, GALNT3, GAS2L3, GAS6, GASK1A, GASK1B, GATA2, GATA3, GATA6, GATAD2B, GATM, GBA3, GCHFR, GCLM, GCNT1, GCNT2, GDAP1, GDF10, GEM, GFAP, GGT5, GIPC2, GJA5, GLCE, GLI1, GLIS3, GLRX, GLT8D2, GMDS, GMFB, GNA13, GNA15, GNAI1, GNG11, GNG2, GOLGA3, GORAB, GPC3, GPC6, GPI, GPM6B, GPR137B, GPR150, GPR161, GPR39, GPR68, GPSM3, GPX3, GRAMD1B, GRAMD2B, GRB14, GRIA3, GRIK5, GRIN3A, GRIP1, GRPEL2, GTSE1, GXYLT2, GYPC, H1-2, H1-3, H2AC13, H2AC17, H2AC19, H2AC6, H2BC15, H2BC21, H2BC26, H2BC9, HAND1, HAND2, HAP1, HAPLN1, HAPLN2, HAPLN3, HAS2, HAUS8, HCFC1, HCLS1, HECW2, HELZ, HEPACAM2, HEPHL1, HERC1, HERC3, HEY1, HFE, HGF, HGFAC, HHAT, HHEX, HID1, HIF1A, HINT2, HIPK1, HIVEP1, HIVEP2, HLA-DMA, HLTF, HMCN1, HMGA2, HMMR, HMX1, HOGA1, HOMER1, HOPX, HOXA13, HOXB2, HOXB3, HOXB4, HOXB5, HOXB6, HOXB7, HOXB8, HOXB9, HOXC13, HOXC4, HOXC5, HOXD1, HOXD11, HOXD13, HPGD, HROB, HS3ST2, HSPA13, HSPA2, HSPA4L, HSPB3, HTR1B, HTRA3, IBSP, IBTK, ICAM5, ID4, IFIH1, IFIT1, IFIT2, IFIT5, IGDCC3, IGF1, IGFBP3, IGFBP4, IGFBP5, IGLON5, IKBKB, IL10RA, IL11, IL12RB2, IL18R1, IL1A, IL1R1, IL33, IL33R, IL6, IL6ST, IL7, ILDR2, INCENP, INHBA, INO80D, INPP4A, INPP4B, INSC, INSR, INSYN1, IQCJ-SCHIP1, IQGAP3, IRF6, IRGQ, IRX3, IRX4, ISL1, ISLR2, ISM1, ISOC1, ITFG1, ITGA1, ITGA11, ITGA2, ITGA3, ITGA6, ITGA7, ITGAV, ITGB4, ITGB6, ITGBL1, ITIH5, IZUMO1R, JAK2, JAM3, JARID2, JAZF1, JMY, JPH2, KALRN, KBTBD6, KCNB2, KCNC3, KCNG1, KCNH2, KCNJ14, KCNJ8, KCNK1, KCNK12, KCNMA1, KCNMB1, KCNN3, KCNQ5, KCNS3, KCTD12, KHDRBS3, KIAA0930, KIAA1217, KIAA1549L, KIAA1671, KIF11, KIF12, KIF14, KIF15, KIF17, KIF18A, KIF18B, KIF1A, KIF20A, KIF20B, KIF25, KIF2C, KIF3C, KIF4A, KIT, KLF5, KLHDC1, KLHDC9, KLHL29, KLHL42, KNL1, KPNA3, KPNA6, KREMEN1, KRT14, KRT17, KRT18, KRT19, KRT20, KRT8, LAMA3, LAMB3, LAMC1, LAMC2, LAPTM4B, LARP1, LAS1L, LATS1, LCN2, LCOR, LCP1, LDAF1, LDB3, LDLRAD3, LEF1, LGALS12, LGALS3, LGALS9, LHPP, LHX9, LIMD1, LIMD2, LIMS1, LIN54, LIN7A, LIN7C, LINGO1, LIPC, LIPG, LIPH, LIPM, LIX1, LMAN1, LMBRD2, LMNB1, LMOD1, LMOD2, LMOD3, LNPEP, LOXL1, LPAR1, LPAR5, LPCAT2, LPIN1, LPL, LRIG3, LRP11, LRP2, LRP4, LRRC10B, LRRC17, LRRC27, LRRC32, LRRC58, LRRC8A, LRRC8B, LRRTM3, LSM11, LSMEM1, LSR, LTC4S, LURAP1L, LYL1, LYPD1, LZTS1, MAB21L3, MACROH2A2, MAFB, MAL, MALT1, MAMDC2, MAN1A1, MAN1C1, MAN2A2, MANBA, MANEA, MAOA, MAP1A, MAP2, MAP2K6, MAP3K1, MAP3K7CL, MAP3K9, MAPK13, MARCKS, MARK1, MARS2, MARVELD2, MARVELD3, MAST1, MAST4, MASTL, MATCAP2, MATN4, MB21D2, MBLAC2, MBNL1, MCAM, MCCC2, MCM2, MDFI, MDGA1, MDM4, MDN1, ME1, ME3, MED1, MED14, MED4, MEGF10, MEIS1, MEIS2, MELK, MELTF, MEST, MET, METRNL, MEX3A, MFAP2, MFAP3L, MFSD6, MGA, MGP, MICU3, MIDEAS, MINDY3, MINPP1, MIOX, MLANA, MLEC, MLIP, MLLT10, MMD, MME, MMGT1, MMP13, MMP15, MMP2, MMP7, MMP9, MND1, MOB3B, MOCS2, MOGAT1, MORN5, MOXD1, MPPED2, MPZL2, MPZL3, MRGPRF, MRM1, MRNIP, MROH6, MRPS6, MRTFB, MSANTD2, MSLN, MSTN, MTF1, MTFR2, MTHFD2, MTMR10, MTMR12, MTPN, MTTP, MTUS1, MTX3, MUC1, MUC20, MUC4, MUC7, MX2, MXD1, MXI1, MXRA5, MYBL1, MYEF2, MYH14, MYH15, MYL1, MYLK, MYO10, MYO16, MYO1D, MYO5B, MYO9A, MYOCD, MYOM2, MYRF, MYRFL, NAA30, NAA50, NAAA, NAALAD2, NAALADL2, NABP1, NALCN, NALF1, NALF2, NANP, NAP1L2, NAPEPLD, NAT14, NAV3, NBEA, NBPF6, NCAM1, NCAPH, NCOA3, NDC80, NDNF, NDRG1, NDUFA2, NEDD1, NEDD4L, NEK2, NEU3, NEURL1, NEURL1B, NF2, NFATC1, NFATC2, NFIB, NFIL3, NFIX, NFKBIA, NGEF, NGF, NID1, NID2, NIPAL1, NIPAL2, NIPAL4, NKAIN3, NKAPL, NKX2-3, NKX2-5, NLRP3, NME4, NME9, NOG, NOM1, NOS1, NOTCH2, NOVA1, NPHP3, NPTN, NPTX1, NPY, NPY1R, NR1D1, NR2F1, NR2F2, NR3C1, NR3C2, NR4A2, NRG4, NTF3, NTM, NTN5, NTNG1, NTNG2, NUBP2, NUDT12, NUDT6, NUFIP2, NUP62CL, NXT2, NYX, OAS1, OAS2, OCEL1, OCLN, ODAD2, OGN, OIP5, OLFM2, OLFML2A, OLFML2B, OMD, ONECUT2, OR51E1, ORMDL1, ORMDL3, OSBPL8, OSCAR, OSGEPL1, OSMR, OTUB2, OTUD6B, OTX1, OXSM, P2RY14, P3H2, PABIR2, PABPC1L2B, PAFAH1B2, PAK1, PAK5, PALM2AKAP2, PAM, PANK3, PANX1, PAPLN, PAPPA, PAQR6, PARD3, PARD6B, PARM1, PAX2, PAX5, PAX6, PBK, PBX1, PCDH17, PCDH18, PCDH19, PCDH7, PCDHB15, PCDHGA7, PCGF5, PCLAF, PCLO, PCYT1B, PDCD11, PDE1C, PDE3A, PDE3B, PDE4D, PDGFRA, PDLIM1, PDLIM4, PDP1, PDPK1, PDPN, PDZD2, PDZD8, PDZK1IP1, PEAR1, PEMT, PERP, PEX26, PFKFB2, PGF, PGM2, PGM2L1, PGM5, PHACTR2, PHGDH, PHKA2, PHLDA1, PHLPP2, PHOSPHO2, PHTF2, PHYKPL, PIBF1, PIEZO2, PIF1, PIGA, PIGN, PIK3AP1, PIK3C2B, PIK3IP1, PIK3R1, PIMREG, PIP4P2, PITX2, PKIB, PKN2, PKP2, PLAG1, PLCB4, PLD5, PLEK2, PLEKHA1, PLEKHA5, PLEKHA6, PLEKHA7, PLEKHF1, PLEKHG6, PLEKHH1, PLEKHO2, PLPP2, PLPP3, PLXDC1, PLXNA4, PMEPA1, PNKD, PNMA8A, PODNL1, PODXL, POM121, PON1, POP1, POPDC1, POPDC2, POPDC3, POSTN, PPARGC1B, PPFIA4, PPIF, PPM1E, PPP1R10, PPP1R11, PPP1R16B, PPP1R2, PPP1R36, PPTC7, PRC1, PRDM1, PRDM8, PRDX6, PRELID2, PRICKLE2, PRKAA1, PRKAA2, PRKAB2, PRKAR2A, PRKAR2B, PRKCG, PRKG2, PRKN, PRMT3, PRNP, PROCA1, PROM1, PROM2, PRPSAP1, PRRC2B, PRRG1, PRRG4, PRRT1, PRSS22, PRSS23, PRSS27, PRSS35, PRSS48, PRSS55, PRSS8, PRXL2A, PSD3, PSRC1, PTCHD1, PTGDR2, PTGER3, PTGIS, PTGS1, PTGS2, PTHLH, PTN, PTPN14, PTPN22, PTPRB, PTPRZ1, PTTG1, PVR, PYGO1, PYROXD2, QPCT, QRFPR, QSER1, RAB11FIP1, RAB11FIP4, RAB27A, RAB28, RAB30, RAB3D, RAB6B, RAB8B, RACGAP1, RAD51AP1, RAD54L2, RAI2, RALGAPB, RALGPS1, RAMP1, RAMP2, RANBP10, RANBP3L, RANBP6, RAP2A, RAPH1, RARB, RARG, RASGRF1, RASGRF2, RASGRP2, RASGRP3, RASL11B, RASSF2, RASSF4, RASSF6, RAVER1, RBL1, RBM15, RBM20, RBM38, RBM4B, RBP1, RBP4, RBPMS2, RBSN, RC3H2, RCAN2, RCAN3, RCOR2, RCSD1, REL, RELL1, RERE, RESF1, REST, RFESD, RFTN2, RFX5, RFX7, RGMA, RGMB, RGS2, RGS4, RGS5, RGS7, RHOBTB2, RHOBTB3, RHOJ, RIF1, RIMKLB, RIMOC1, RIMS2, RIMS3, RIPK4, RLIG1, RLN2, RMDN3, RMI2, RNASEH2C, RNF128, RNF130, RNF144A, RNF149, RNF150, RNF152, RNF19A, RNF213, ROBO3, RPL10A, RPL14, RPL30, RPL36, RPL38, RPL7L1, RPS10, RPS11, RPS13, RPS18, RPS20, RPS21, RPS25, RPS28, RPS6, RPS6KL1, RPS8, RRM2B, RSAD2, RSPO2, RSPO3, RTKN2, RTP4, RUBCNL, RUMY1, RUNDC3A, RUNX2, RYBP, RYR2, S100A14, S100A16, S100A3, SACK1B, SACK1D, SACS, SALL1, SALL2, SAMD12, SAMHD1, SATB1, SBNO1, SCARA5, SCD, SCG3, SCML1, SCML2, SCN1B, SCN2A, SCN5A, SCN9A, SCRN1, SCUBE3, SDC1, SDC2, SDC4, SDK2, SDR42E2, SEC23IP, SECISBP2L, SEL1L, SEL1L3, SELP, SEMA3A, SEMA3F, SEMA4B, SEMA4D, SEMA5A, SEMA6C, SEMA6D, SERINC2, SERPINB2, SERPINB5, SERPINF1, SERTAD2, SERTAD4, SETBP1, SEZ6, SFN, SFRP1, SFRP2, SFRP5, SFXN1, SGCD, SGCE, SGO1, SGO2, SGSM1, SH2B3, SH2D5, SH3BGRL2, SH3PXD2A, SH3RF2, SHANK1, SHCBP1, SHISA7, SHOC2, SHOX, SHROOM2, SHROOM3, SHROOM4, SHTN1, SIGLEC1, SIPA1L2, SIX2, SKIL, SLC12A2, SLC13A1, SLC13A5, SLC16A2, SLC16A7, SLC19A2, SLC1A1, SLC1A3, SLC1A6, SLC1A7, SLC22A17, SLC24A2, SLC24A3, SLC25A21, SLC25A25, SLC25A26, SLC25A48, SLC25A51, SLC26A7, SLC33A2, SLC34A2, SLC34A3, SLC36A1, SLC36A2, SLC37A2, SLC38A2, SLC38A5, SLC4A7, SLC5A3, SLC5A7, SLC67A1, SLC68A1, SLC6A4, SLC6A6, SLC7A2, SLC9A9, SLFN13, SLIT1, SLITRK2, SLITRK6, SLK, SLMAP, SMARCA1, SMC2, SMPDL3B, SMYD4, SNED1, SNRPB, SNX10, SNX19, SOBP, SOCS4, SORBS1, SORBS2, SORL1, SOX5, SOX6, SP1, SP100, SP7, SPAG5, SPARCL1, SPATA13, SPATA9, SPDL1, SPHK1, SPIN3, SPINT1, SPNS2, SPOPL, SPRED2, SPRED3, SPRY4, SPTB, SPTLC3, SPTY2D1, SPX, SRL, SRPX, SRPX2, SRSF1, SRSF12, SSH2, SSR4, SST, SSTR1, ST14, STAG3, STAM2, STARD4, STARD8, STC1, STEAP2, STIL, STIM2, STK17B, STMN2, STOM, STRA6, STRBP, STXBP2, STXBP6, STYX, SUCO, SULT4A1, SUPT3H, SUPT4H1, SUPT6H, SUSD1, SVEP1, SYCE1, SYCP2, SYDE2, SYN1, SYNGAP1, SYNJ1, SYNPO2, SYNPO2L, SYT11, SYT17, TAB3, TACC3, TACSTD2, TAGAP, TAL1, TASOR2, TBC1D1, TBC1D8B, TBX20, TBX3, TBX5, TCF21, TCF7, TCF7L1, TCP11, TDO2, TEC, TENM1, TENM4, TES, TET1, TET2, TEX15, TEX2, TFAP2A, TFCP2L1, TFPI2, TFRC, TGFBR1, TGM1, TGM2, TGOLN2, THBS1, THBS4, THRB, THSD1, THSD4, TIA1, TIAM1, TIAM2, TIMM17A, TIMM8B, TIMP1, TINAGL1, TJP1, TJP2, TLR3, TLX3, TM7SF2, TMC4, TMEM131L, TMEM135, TMEM141, TMEM164, TMEM170B, TMEM200B, TMEM229A, TMEM255A, TMEM35A, TMEM38A, TMEM38B, TMEM40, TMEM86A, TMEM9B, TMF1, TMOD2, TMOD4, TMTC3, TNFAIP8, TNFRSF10B, TNFRSF11B, TNFRSF21, TNFSF11, TNN, TNNC2, TNS3, TNS4, TNXB, TOP2A, TOP3B, TOR4A, TOX3, TP53I3, TP53INP1, TPR, TPX2, TRAF1, TRAK2, TRERF1, TRH, TRIM2, TRIM29, TRIM36, TRIM46, TRIM5, TRIM50, TRIM59, TRIM66, TRIM9, TROAP, TRPC3, TRPC4, TRPV2, TRPV4, TSC1, TSHZ2, TSLIG3A, TSPAN11, TSPAN12, TSPAN15, TSPAN2, TSPO, TSPYL2, TTF2, TTK, TTLL2, TTN, TTPAL, TUBB2B, TUBB3, TULP4, TUSC1, TYROBP, TYRP1, UBA52, UBE2E1, UBE2QL1, UBE4A, UBIAD1, UBXN2B, UCP2, UGGT1, UHMK1, UHRF1, ULBP3, UNC13B, UNC13C, UNC13D, UNC45B, UNC79, UNC93B1, UPK1B, UQCR10, USF3, USH1C, USP43, VCAM1, VCAN, VCPIP1, VEGFD, VEZT, VIPAS39, VLDLR, VPS13D, VPS37D, VSIG10L, VSIG2, WASF1, WASF3, WASL, WEE1, WIF1, WNT11, WNT2B, WNT5B, WRN, WWTR1, XIRP1, XPNPEP2, XYLT1, YBX2, YEATS2, YPEL4, YTHDF1, YWHAG, ZBTB33, ZBTB37, ZBTB38, ZBTB39, ZBTB6, ZC2HC1A, ZC3H12D, ZC3H13, ZC3HAV1, ZCCHC12, ZCCHC2, ZFP36L1, ZFP36L2, ZFR2, ZFYVE26, ZIM2, ZKSCAN8, ZMAT5, ZNF106, ZNF142, ZNF185, ZNF280C, ZNF281, ZNF35, ZNF398, ZNF503, ZNF518A, ZNF608, ZNF629, ZNF630, ZNF641, ZNF652, ZNF697, ZNF782, ZNF791, ZNF804A, ZNRF1, ZNRF3, ZPBP, ZSCAN20, ZXDB, ZYG11B, ZZEF1
Column: 12863_2021_1016_MOESM1_ESM.xlsx-Table_S2-Unnamed_1

Paper: PMC8684131
